Source: Rummagene, which extracts columns of genes from supplementary tables. Genes are given as human symbols even where the study used another organism, and not in the table's order.

Genes (10): GAMT GLS IDH3B MECR MPI NDUFAB1 NDUFB3 PIGK PLCH1 ST6GALNAC1
Column: 40164_2022_Article_282.nxml--Gene
Caption: apatinib in LSC-like cells. The sequencing results identified many significantly altered signaling cascades in CD**3**  Genome-wide gene expression profiles of KG1a cells treated with apatinib and chidamide alone or in combinationMPIMECRPLCH1PIGKIDH3BGLSNDUFB3GAMTST6GALNAC1NDUFAB1

Paper: PMC9112613
